Paper: PMC12871013
Source: Rummagene, which extracts columns of genes from supplementary tables. Genes are given as human symbols even where the study used another organism, and not in the table's order.

Column: 12957_2025_4169_MOESM2_ESM.xls-S1-TableS1_Results_of_Univariate_Cox_Regression_Analysis
Genes (19): AGPAT4 AKR1B15 AOX1 CDC45 E2F1 ENTPD1 FHL2 LIPH NEU4 PC PCK1 PLA2G12B PLA2R1 PLAAT5 PPM1L PTGIS SNCA THRSP TIPE3

Column: 12957_2025_4169_MOESM2_ESM.xls-S2-TableS2_LASSO_Regression_Analysis_Results
Genes (12): AKR1B15 AOX1 CDC45 E2F1 NEU4 PCK1 PLAAT5 PPM1L PTGIS SNCA THRSP TIPE3

Column: 12957_2025_4169_MOESM2_ESM.xls-S3-TableS3_Multivariate_Cox_Regression_Analysis_Results
Genes (9): AKR1B15 AOX1 CDC45 PCK1 PLAAT5 PPM1L PTGIS THRSP TIPE3

Column: 12957_2025_4169_MOESM2_ESM.xls-S4-TableS4_Drug_Sensitivity_Prediction_for_Prognostic_Genes_from_the_Cellminer_Database
Genes (8): AKR1B15 AOX1 CDC45 PCK1 PPM1L PTGIS THRSP TIPE3
